Gene lists read by software from the paper's tables and supplementary files (Rummagene). Names were converted to human gene symbols, whatever the organism studied; row order is not kept.

Genes (5): KRAS, CDH1, MET, TP53, PIK3CA
Column: wjgp-16-3-107834.nxml-Table_1-Gene_target

Paper: PMC12476675
